Source: Rummagene, which extracts columns of genes from supplementary tables. Genes are given as human symbols even where the study used another organism, and not in the table's order.

Genes (50): ASPM, AURKA, BIRC5, CCNB2, CDC20, CDH1, CEACAM5, CENPF, COL10A1, COL11A1, COL1A1, COL1A2, COL3A1, COL5A2, COMP, ECT2, ELF3, EPCAM, F2RL1, FEN1, GAPDH, IGFBP3, KRT19, KRT8, LCN2, MCM4, MELK, MMP9, MUC4, NEK2, NME1, NQO1, NUSAP1, PAICS, PCLAF, PDIA4, PLOD2, PRC1, SHMT2, SLC2A1, SPP1, SULF1, TFAP2A, THBS2, TIMP1, TOP2A, TPX2, TRIP13, TYMS, UBE2C
Column: bsr-40-bsr20193468.nxml--Up-regulated_genes
Caption: software. The top 50 hub genes and top 10 hub genes are shown in **Table 1**  The top 50 hub genes identified in the PPI networksGene symbolIL6VWFEDN1FOSEGR1CXCL12ATF3CAV1CDH5DCNGNG11DUSP1GATA2ANGPT1ENGPTGER4TIMP3CD36CATLDLRCTGFA2MADRB2TEKKLF2TGFBR2HBEGFTYROBPHSD17B6ZFP36CXCL2PLA2G1BLPLARRB1KLF4CFDDESSERPING1PROS1FOSBALOX5EDNRBKLF6PPP1R15AFGRID1MYH11SFTPDRAMP3CALCRL

Genes (50): A2M, ADRB2, ALOX5, ANGPT1, ARRB1, ATF3, CALCRL, CAT, CAV1, CCN2, CD36, CDH5, CFD, CXCL12, CXCL2, DCN, DES, DUSP1, EDN1, EDNRB, EGR1, ENG, FGR, FOS, FOSB, GATA2, GNG11, HBEGF, HSD17B6, ID1, IL6, KLF2, KLF4, KLF6, LDLR, LPL, MYH11, PLA2G1B, PPP1R15A, PROS1, PTGER4, RAMP3, SERPING1, SFTPD, TEK, TGFBR2, TIMP3, TYROBP, VWF, ZFP36
Column: bsr-40-bsr20193468.nxml--Unnamed_2

Paper: PMC7335829
